Paper: PMC8252845 (part 28 of 57)
Gene lists read by software from the paper's tables and supplementary files (Rummagene). Names were converted to human gene symbols, whatever the organism studied; row order is not kept.

Column: mmc5.xlsx-TotalGO-Unnamed_182
Caption: Multimedia component 5
Genes (341): BCL11A, CLTC, AGO1, NEFL, IL13RA1, TSPAN1, PHLPP1, MN1, SFRP2, INPP5F, XPA, FOS, MYB, HNRNPU, KIDINS220, SRF, GATA3, KLF11, PTEN, ERBB3, IL10, CARM1, IRS1, NR1H4, TMEM92, MTOR, CCNA1, G6PC1, JUN, KDM3A, SERPINI1, TEX261, SUZ12, PRKCZ, ITGB3, LATS2, BMP6, PAX6, TCF7, CDC40, FGA, TERF1, ZFYVE9, L1CAM, PRKCH, RECK, CEBPB, ILK, USP14, ADCY6, RFX6, VAMP2, TBXT, APOA5, SFPQ, ZNF217, CDK6, AKT3, MYLIP, CAMK2D, UHRF1, MMP9, STK4, IER2, HOXA10, SERPINB9, YBX1, AKT2, CDK4, DHX40, VEGFA, KCNH2, PROP1, STAT3, CIT, CALCR, SLC6A3, TP63, PTK2, ING4, PURA, ATR, SIX2, MAPK7, TIMP3, FZD7, SMAD4, STAT5A, TRIM11, TLR7, ARF4, HIF1A, TCF3, AGTR1, LEFTY2, FOXC1, PER1, HPSE, PAK4, FASLG, TCF4, APAF1, WNT4, IGFBP3, CENPF, AMFR, CRKL, POU5F1, TGIF2, GNAI2, STK11, CYLD, CLU, HNRNPD, BACH1, WNT3A, NCOR1, CCN2, SNX6, S1PR1, PBX1, ERBB2, NOX4, SHC1, BMPR1A, CCNE2, POU4F2, PRKG1, NOD2, SPAG9, DNMT3A, AURKB, GATA6, PTPN9, JAK2, TNFSF11, STAT1, RASAL2, ARID4B, RAB23, VIM, DEFB4A, NCOA1, WT1, NUMB, SDCBP, CCNE1, POR, TIAM1, UCP2, DAPK1, NBN, CLOCK, PTGS2, MDM4, MEF2D, KDR, PRKD1, ICAM1, MACC1, CD1C, TREM2, ETS2, NCOA3, ROBO1, CSF1R, NKD1, PLAG1, FSTL1, SETD2, IGF2BP1, CCNT1, PROX1, EIF2S1, TERT, UBE2N, CHD4, NR5A2, TBXA2R, MAP3K1, COPS6, AGO4, PRKCB, RDX, ARHGEF2, CYC1, FGF7, SLC11A2, SOD2, METTL3, ERCC8, SMAD2, ATG16L1, MAD2L1, SMAD7, KLF4, TRIM8, IGF1R, BSG, RHOA, PTPN11, ELF5, FGFR3, SMARCC1, HOXD8, SMAD3, PRMT5, PGR, SETDB1, EIF4G1, NCAPG, BCL2L10, MTDH, MAFB, CSNK1A1, DCUN1D2, RASA1, SH2B1, BAX, JAK3, FMR1, IRAK1, ABL1, SDC4, HDAC1, CSF1, ADAM9, TCF21, EGFR, RUNX1, TLR4, SPHK1, ATF4, IGF2, PRKACB, LPL, FBXW7, TNFAIP3, BMPR2, FOXO1, PIK3R1, WEE1, NF1, CDKN2A, MAP3K5, JUNB, MAP3K8, BNIP3, UBE2I, NDST1, RERE, SYCP1, AIP, PIK3R3, PTPN2, GRIA2, MAPK9, FUT4, MEIS1, ANLN, SRC, CXCR2, OTUB1, HRAS, WNT7A, PIK3CB, MAP2K1, GRB2, TNFSF13, MYC, BTK, ABCA1, NAA10, NSD3, DRD1, PPARA, FOXQ1, ENG, SPRY1, POU2F1, YY1, SLC16A1, BCL10, VLDLR, PCBP2, STK40, ELN, AMOT, NTRK2, BTG2, MALT1, HSPA1B, PKN2, HLA-G, AXL, VEGFC, CAV1, REST, FURIN, HAS2, PRKCD, MMP1, COL4A1, PPARG, MSI2, TBK1, SNAP25, DUSP10, NFKBIB, IL34, NOTCH3, SPRY4, RNF123, ATF3, STMN1, CHUK, TAB2, FOXP3, BCL2, TRAF4, EEF2K, ATF6, APP, NRAS, EDN1, TNF, SRR, KIT, MEF2A, ATM, TRIM32, FKBP1B, ABCC2, PRDX3, CCNL1, HDAC6, LDLR, GPD1L, TRAF3, IGF1, FGG

Column: mmc5.xlsx-TotalGO-Unnamed_183
Caption: Multimedia component 5
Genes (340): ZEB2, HDAC1, WNT3A, CSF1R, FGA, FGB, TJP1, GJA1, THBS1, TBXT, SERPINH1, CDKN2B, HMGCR, PPP1CC, MAPK3, HOXA10, EP300, XRCC5, TRIM68, PPM1D, DNM1L, DIRAS3, STK4, FMR1, MASTL, SDC1, CTNNB1, PLAG1, IL17RB, JAZF1, PTPN1, DDAH1, SATB2, FASLG, IRF4, PRKD1, RAB10, YBX1, SKP2, PTX3, SNCA, HK2, SCO2, SPAG9, ARF4, ITGA6, TGFBR1, ESR1, NR2E1, TERT, ZBTB11, TTK, HIPK3, ALK, PPARG, MECP2, IL13, RICTOR, MACC1, EDN1, ITGA9, TYMS, MTAP, COPS8, REST, IFIT2, HDAC8, HSPA8, PIK3C2A, KLF15, PLAUR, CDKN2C, FZD5, ACSL4, PROX1, SOCS3, PER1, RBBP4, BECN1, CXCR6, SIRT7, COL5A2, TRADD, SOD2, ELF4, BIRC5, RBL1, SRSF11, LSP1, CREB1, BUB1, RAB15, DDR1, BDNF, ADCY6, BCL11A, POR, BCAR1, RIN2, CLU, RAC1, JUNB, CD276, ZFP42, SOD1, DAPK3, PTK2, SETDB1, AR, TRIM11, CDK1, FGFRL1, TGFB2, ABL1, HIF1AN, HIPK1, CD274, S100A8, PTGS2, ATG4B, PATZ1, CDC7, TNFSF11, BCL2L1, TDG, FOXG1, HOXB3, NFKBIB, MPRIP, TGFBR2, PTPN2, MAPK9, RHEB, PHC2, RAB14, MTA1, ROCK1, PRKCB, CTBP1, FGFR1, ANK2, CDH2, CPEB3, RELA, AQP4, TAB2, NFATC3, LDLR, PKD1, SFPQ, NOTCH1, CASP3, TRIM24, BTG2, SOCS1, ATF6, TIAM1, FGF8, TPM1, PODXL, KDR, FLOT2, RET, PRDX1, PDCD4, TP53, PBX1, MYC, RARB, VAV3, BMAL1, PROS1, CA2, SMARCC1, FOSL1, CPT1A, CCN2, RB1, SIX2, ZFP36, PCBP1, PAX8, BACE1, IFNB1, ID1, GNAI2, TLR3, SMAD4, TNFRSF10B, LEFTY1, INPP5F, USP13, NODAL, ITGB3, SERPINB9, TICAM2, GADD45A, ADAMTS9, YY1, VEGFC, SNX19, CYC1, FZD3, TFRC, ARID3A, ATP5F1B, TCF7L1, SNCG, SUZ12, CYLD, RPS6KA4, HLA-G, FOXO4, SNAI2, ENG, PIK3CD, SGPL1, CXCR2, PRKCH, PIK3CG, MAP2K1, STMN1, NUMB, CARM1, MEN1, BMPR1A, JCHAIN, RAB5A, PRKACB, SEMA4D, RXRA, CSNK1A1, CAPRIN1, AMOT, TAF9B, DOCK3, PKN2, RAX, RPTOR, AGO4, DNMT3B, TMED7, WNT4, NFIB, STAT1, ALOX5, PAK2, STK40, FZD7, IDH1, OXTR, BAX, UBE2N, ARHGAP12, SLC7A5, NCAM1, EGFR, CCL5, PPARGC1A, ITGA5, CAMK2D, RAB24, MTA2, IL6, RHO, WNT7A, PPP1R10, MECOM, RFX6, HNRNPK, TFAP2A, SLC6A6, BRCA2, TGFBI, MTOR, TLR2, TCF4, NID1, AKT1, TAGLN2, IGFBP3, SYK, NCAPG, IFT38, PDGFRB, YES1, MBD2, METTL3, KCNH2, MAP3K14, BTK, CENPF, DAB2, HDAC2, MMP9, PEA15, NKX3-1, CD44, TET1, TP53INP1, HNRNPD, BRCA1, SEL1L, HDAC6, CDK3, CCNA2, CHRM1, RAB13, APP, NSD3, ITCH, RAF1, MET, ABCC2, IRF2, ESR2, COL1A2, MDM2, CEBPB, IFNGR1, TCF21, IGF1R, TP73, LEF1, RASSF2, BTG1, FBN1, SRR, PAX6, DAXX, HECW2, IFI27, HUWE1, ACKR3, ATP4A, SMAD2, PRKDC, BCL6, HOMEZ, IQGAP1

Column: mmc5.xlsx-TotalGO-Unnamed_184
Caption: Multimedia component 5
Genes (331): HAS2, PRKCB, FGFR2, TRIM11, RASA1, MYO10, AGO1, TP63, GPC3, KCNH1, HDAC8, SMAD4, SAP30L, ABL1, HDGF, PDGFRA, DNMT3A, DMD, APOA5, HELLS, IGF2BP2, PPARG, MEF2C, TTF1, STAT5A, BMPR2, ARID2, BMP2, FASN, KDM2B, BDNF, SIRT6, EPHA2, GRSF1, ARHGEF2, HTR2C, PTPN2, CXCL12, BRCA1, VEGFA, C1QTNF9, EHD2, IGF1R, PRKCH, RTN4, SKP2, ACTG1, REST, ICAM1, IRF4, MEIS1, KIF23, NASP, PDCD4, STAT5B, DICER1, RABEP1, PHLPP1, NTRK2, HRAS, FASLG, RCAN1, CD151, TIMP2, NODAL, BMPR1A, JUN, S1PR1, TNF, EZH2, KLF4, GADD45A, PMEPA1, MMP14, CCR1, SIX2, BID, IL6R, ZBTB4, MRE11, KLF11, IL1B, SHC1, CCRL2, PTCH1, NTF3, PAM, DTL, NOTCH1, CD40, BNIP3L, MAPK7, KRAS, MTA1, ZAP70, CCL7, ZNF513, CDK8, SYT1, BIRC5, TERF1, FGF7, CDKN1C, GPR85, SGPL1, LGALS9, EEF2K, SEMA4D, SDC4, EGFR, KLHL5, MET, NPTX1, WNT3A, EIF3J, CDK2AP1, NEDD4L, CA2, FGFR3, TBK1, FOXC1, FKBP1B, CD24, DAB2, PRKDC, SYK, HOXB3, DKK1, PEA15, S100A9, TSPAN14, IRF5, GAS1, SLC6A3, CCN2, DHFR, ABCC2, ZFP42, TAF9B, TRIM24, FGB, DOCK3, NR4A3, ALOX5, NLK, BMP6, PLAUR, MTOR, CARD10, MAP3K9, UCP2, RAB5A, CD1C, TCF12, HMGA2, TNFSF11, WWC1, FOXO3, HMGB2, XRCC2, OSTF1, KDM6B, IGF2BP1, IL18, HSPG2, INTS6, ATP5F1B, ICOSLG, PAK4, JAK2, TCF21, HNRNPA1, STX16, RUNX2, APP, UBE2N, TP53BP2, ZBTB11, USP13, PDGFB, NUMB, TBC1D9, COL5A1, FZD5, IL12RB2, AKT1, HOXD8, NCKAP1, CAV1, ONECUT2, RBBP4, PTGS2, TTK, TBC1D2, TAF5L, CALCR, SKI, CEBPB, CBX4, TRAF3, CUL5, RXRA, HSF2, KDM2A, NR4A2, KIT, RERE, FGFR1, PAX3, SPRY1, FBN1, AXIN2, ID1, TAF10, FOXO1, PDLIM7, ERN1, ACVR1, SOX2, BCL2L1, CCNE1, PAK2, BAX, FOSL1, XIAP, GJA1, SRC, NKX3-1, CIT, DRD1, IKBKB, CDH5, DCUN1D2, CARM1, PIKFYVE, DOCK4, PKN2, CXCL10, CCNB1, MAP3K5, NOS3, MEOX2, PIK3C2A, RORC, ABL2, GNAI2, ITGB3, PRKACB, APAF1, CREB1, PCK1, ANXA1, BMI1, CDK2, MMP16, RHEB, VLDLR, TCF7, CASR, MAD2L1, FOXP1, COL1A2, PTK2B, AXL, ATAD2, GREM1, YY1, IL6, TXNIP, ZNF561, TGFBR1, PTEN, AR, HDAC1, ATF3, MARCKS, EGF, PROP1, SDCBP, FOXJ3, CTBP1, CYP19A1, TSG101, VAMP2, GATA6, UBE2C, INHBB, ACSL1, IQGAP1, RELA, ATG7, INPP5F, ANG, PAK1, SET, PIK3CA, LIMK1, BMAL1, TYMS, ZEB1, MECP2, ANKH, FOXP3, CSF1R, RARB, DNMT1, PER1, EPHA5, RCOR1, PROX1, CCL5, CD226, ARF4, RHOC, CERS2, KBTBD2, COXFA4, PRDM1, POLE3, PIK3CB, PATZ1, BNIP3, RAB5B, NCOR1, NOX4, XRCC5, DAPK2, PIM1, RAF1, FOXG1, CXCL8

Column: mmc5.xlsx-TotalGO-Unnamed_185
Caption: Multimedia component 5
Genes (329): CD44, SOD3, AKT1, S100A9, LATS2, IL17A, CDKN1A, ADAM9, ERBB2, TP53, FOXQ1, DAB2, S100A8, MTUS1, NFIB, IGFBP3, KRT5, PIK3CG, RXRA, PPARGC1A, ZNF652, MMP16, N4BP1, SERPINB9, AGO1, VSNL1, TSG101, PPARG, RICTOR, VHL, FOXC1, NOVA1, SMAD3, ACVR1B, NTRK3, RAD21, PURA, APC, JAG1, CDK2, FOXO4, CCN2, NCOR1, FOS, CDH5, PHLPP1, LAMC1, ARHGAP26, BMAL1, GDNF, VLDLR, HDGF, WNT4, HSPG2, TNF, PIK3CB, GSK3B, HOXD8, SETDB1, MMP9, PIK3R1, KAT2B, ZBTB4, KDM2B, UBE2A, SDC4, PRKCZ, RNASEL, SLC31A1, TNK2, PITX1, PADI2, DAPK2, SCARB1, ESR1, EI24, RYR3, PPM1D, IL18, HK2, ARID1A, MAP2K7, HMGCR, TNFAIP3, TP73, CDX2, TRAPPC2, CROT, TIAM1, CDK16, RDX, PTEN, NOTCH1, CCNT1, RCOR1, HNRNPU, BIRC5, AMOT, TFAP2A, CARD10, IGF1, SOCS3, DIRAS3, TNKS2, ROBO1, RHOB, CTHRC1, ADAM10, TRAF6, CASP8, HOMEZ, MTDH, FSCN1, MAP3K8, IQGAP1, EGFR, RORC, ERBB4, RB1, SPRED1, CXCL2, GLI3, WEE1, SSRP1, E2F3, HDAC6, KLF15, KDM6B, CDKN2B, OLR1, CSF1, DEFB4B, NR1I2, BTK, MMP14, CXCL12, BCL6, TNFRSF12A, BMP2, APP, SOD2, FZD5, ATAD2, CHRM1, XPA, KLF11, HIPK1, SSX2IP, JUN, PRKACB, PSME3, SIVA1, BCL2, GDF5, S1PR1, BID, BMPR1B, RBL2, ITGB3, IRS2, CCNA2, CDH2, QKI, MCL1, PTK2B, VEGFA, BGLAP, PRDX6, AXIN2, TRIM24, MATR3, STAT5B, INSIG1, PTX3, CHD4, CBL, ARL6IP5, CEBPB, TLR7, STK4, HAL, BMPR2, NR4A2, FOXP1, SOX5, LDOC1, KIF26B, CLTC, CEMIP, CYP8B1, STK40, WNK1, CLU, FLOT1, CTNNB1, GNAI2, NFYC, CASP3, ELF5, NR4A3, VEGFC, FBXO8, HMGA2, CPEB2, STAT6, VIM, RAPGEF2, WNT1, MMP7, DNAJC27, NR2E1, ZNF513, CACNA1C, ROCK1, MEOX2, ATG12, GRM7, PKNOX1, BAX, EED, BCL11A, ETS2, FGF8, JARID2, FGG, CDKN2A, RPS6KA4, SHC1, PKD1, WNT3A, TET1, COL1A2, CSF1R, CTCF, DNMT1, ASZ1, ARF4, CCL5, PAX8, NRP2, CD40, PIM1, EIF4G1, IL6R, COL5A3, TERF1, PRKAR1A, HNF4A, BTG1, TAB2, RRAS2, SPHK1, HSPA8, MET, DPYSL2, CPEB4, RHOA, HUWE1, ATF4, PRKAA1, IRAK1, MAP4K4, ADAR, JUNB, SELE, FASLG, HSF2, CYLD, CD8A, RAB18, FKBP1B, PRKCE, PAM, PPP1R10, RHOC, AR, CDK3, FEN1, CXCL10, TAF9B, PIK3R3, SUZ12, WNT7A, PRKDC, SRC, EMSY, YY1, SNCA, MAFB, PDGFA, MAF, ACTG1, JAK2, PRMT5, ZIC3, TYMS, SMURF1, MN1, BMP6, MPL, NOX4, SOX7, MDM4, MAPK9, RASSF5, MUC1, MECP2, POR, DAPK1, MTOR, RAC1, PRKCD, CAMK2D, TGFBR1, GPS1, SIX2, PER1, PTK2, MT-CO2, FGFR3, FOXP3, IL13, TIMP3, KLF4, ADCY6, AURKB, ANK3, MAPK7, DVL1

Column: mmc5.xlsx-TotalGO-Unnamed_186
Caption: Multimedia component 5
Genes (326): NCOA3, AQP4, HTR2C, MXD1, TRIM11, PIK3R1, ADRB1, ACSL4, CDK4, MEIS1, NR4A2, UBE2N, AXIN2, NFIB, PAX8, KDM5B, CCNE2, DAXX, SOCS1, KCMF1, FOXG1, GCFC2, INSIG1, APOE, MYADM, SPHK1, STK11, DDAH1, WEE1, GREM1, CTNNB1, SERPINB5, SNAP25, ATG12, YES1, CD24, RET, GLI3, KSR1, ONECUT2, CREB5, PRKDC, SP1, PRKAR1A, CDH2, VSNL1, MYL9, IFIT2, BID, MYB, NSD3, MGST2, ZAP70, HIF1A, LPL, MAPK9, NTN4, NPAT, STK40, IGF2BP1, MTOR, HNRNPU, SFRP2, KRT5, TFF1, RBL1, RAB13, ABCA1, DIRAS3, RAB14, ESR2, TP63, SLC2A1, KLHL5, KRAS, LDLR, ADCY6, SMAD7, FOSL1, PCBP1, MPL, CCND2, IGF1, JAK1, EIF4G1, METTL3, E2F2, ERBB3, TP53INP1, AKT3, BAX, DVL1, FOS, PA2G4, EFNA3, CPEB2, NOTCH1, ELAVL1, YWHAG, BMPR2, RAX, CCNT1, TCL1A, ITGA11, CD44, TNFSF12, RBL2, MAGI2, SLC1A2, HDAC8, RUNX2, TSPYL2, ERBB2, BMPR1A, MGMT, OTUD7B, MBNL2, DAPK1, TLR4, ARHGAP19, ABL2, TNK2, ARF4, FZD7, NPC1, GADD45A, TP73, HOXA10, SNCG, BCL2L11, ARHGEF2, CLU, MALT1, CLTC, ELMO2, PRKG1, PKD1, TCF3, CEBPB, ESRRA, NOTCH3, PPP1CC, ROBO1, RAD51, DNMT1, TRAF4, BCL2L10, SERPINB9, HDAC6, ITGB1, KIT, ELF5, CAV1, TNF, CDKN2B, MAP3K7, OXTR, EGFR, CXCL5, UBE2A, MMP16, CCL5, ZIC3, NOB1, DAB2, TGIF2, S100A9, FOXC1, MYD88, PTGS2, FASLG, IL1B, SELE, PDLIM5, REL, IL12RB2, PPP1R10, HIF1AN, EPHA2, PRDX1, LAMTOR5, ATF4, ZBTB4, PTPN11, ZFYVE9, CBL, SMURF1, PTTG1, WWP1, NOS3, MASTL, PTGER4, ACTB, CERS2, DNM1L, CYC1, PRKD1, RCOR1, NKD1, SPRY2, SPAG9, PSME3, MMP3, HDAC9, SRF, EP300, VEGFA, PTPRO, TRAF7, PRKCD, MMP14, AGO4, STAT1, BSG, ECM1, LLGL1, WNK1, CDK2, SMAD3, TGIF1, SNCA, NEFL, ATG16L1, MEF2C, CYP8B1, MYC, MYCN, TRIM71, ABL1, RAB5A, NR1H4, PEA15, GFRA3, MAFB, COL3A1, PRDM1, H2AX, FGFR3, AR, STK4, BMAL1, TCF7, RHOA, CDC42, NR4A3, CXCL8, TERF1, CSNK1A1, WNT7A, AMOT, WNT1, SUZ12, TDG, ATG5, PPARG, SHC1, FKBP1B, BTG2, SOX2, ICAM1, ITGA6, FOXO4, BRCA1, MEN1, ACSL1, SMAD1, IL17A, CRTC1, TNIP2, MCAM, LATS2, SLC6A4, RAB5B, HMGB2, SPP1, SMAD4, ITPR1, PRKCB, TLR3, FOXO1, HSPA1B, DMAC2L, ADAR, SIAH1, IL6R, BECN1, STC2, JAK2, TNFSF11, ERN1, CDKN1A, PRKCE, MMP9, THBS1, MAP3K14, IRAK1, GATA3, MEF2D, ELF4, APP, DNAJA4, DDIT4, CNR1, COL4A2, GRM4, KLF12, PER1, BTRC, TBXT, FGFRL1, PLAU, PIK3R3, TGFBR1, DMD, HMGCR, REST, KLF6, ZEB2, CAB39, DEFB1, PICALM, EIF2S1, RUNX1, AURKB, RAB12, MAF

Column: mmc5.xlsx-TotalGO-Unnamed_187
Caption: Multimedia component 5
Genes (317): ENG, INPP4B, SMAD3, SEMA4D, PRKCE, CTNNB1, ATAD2, CDH5, IARS1, PPARG, LRRFIP1, ATP5F1B, TIA1, UBA7, EPHA2, RAB18, SSRP1, PDGFC, MEN1, CASP7, CLOCK, MAP3K7, HELLS, PA2G4, SPRY1, ADAM9, LASP1, RNF2, ADAM10, CTNNBIP1, RIN2, LGALS9, IL12RB2, HK2, ACVR1B, PKNOX1, L1CAM, DAPK3, CTNND1, ELF4, BMPR1A, FANCA, NOTCH1, TRIM8, SPRY2, DMD, NTRK2, HNF4A, JAZF1, CDK1, SPP1, DDR1, RUNX2, CCNE1, CAV1, YWHAG, SET, GPNMB, SMAD7, TP53, MBD2, NCSTN, MAOA, CARD11, ZEB1, CHUK, SMAD1, SAP30L, PIK3R1, ADCY9, MET, VAC14, ARHGAP5, CUL2, PBX3, PROX1, RAD51, PTGER4, IL1B, MYO10, PROP1, TGM2, PTK2, PTPN2, PLK1, SLC16A1, PPM1D, COMMD1, WNT7A, ALDH5A1, RPTOR, BMPR1B, CCN1, PICALM, CA2, SIRT7, HMGA2, PRDX6, LEF1, PLXNB1, KDR, IFNGR1, TSPAN1, ARHGAP26, GATA6, TFAP2A, MAP2K3, SLC22A3, MCL1, FLOT1, SATB2, DGUOK, BRMS1, PKD1, ADAR, DKK1, NOX4, POU4F2, SMAD2, SRSF11, PAK2, TGIF1, PPIC, MAPK3, SNAI3, MAD2L1, NFIB, REV1, INPP5D, FGFR2, PADI2, APOE, WASF3, EED, GSK3B, IGF2BP1, ARID2, PAX6, CBLB, ELAVL1, MYLK, TRAF7, PPARGC1A, TCF7, CSF1, CXCL10, TTK, TIMP2, RB1, BTG2, TNFRSF11A, FURIN, LOXL2, ZFP42, PDCD10, ESR1, CDX2, UBE2A, PRKDC, MSLN, CEBPB, EDN1, NODAL, NCOR1, TERF1, HAS2, RAB23, CD40, GSTP1, NR3C2, CCR1, DLL1, ITGA5, KCNH1, KLF4, TSPYL2, PCK1, MECP2, DRD1, PRDX1, IKBKB, SYK, SHANK2, ABL1, PTPN1, TP73, MTA1, GPC3, IL17RB, EGFR, ABCC1, HIF1AN, WNT3A, NR4A3, PRMT5, SLC2A1, SPAG9, CCN2, BRCA2, FZD5, UBR5, JMY, WNT4, TGIF2, IL6R, SKI, IRAK1, FOXP1, KIT, S1PR1, TRADD, AIP, CREB1, BNIP3, VEGFC, HNRNPA1, PTHLH, CAPRIN1, SETDB1, ARID3A, NBN, S100A8, PIK3CD, HMGCR, PPARA, MSI2, HDAC2, NCAN, MMP3, IDH1, DR1, MPL, VEGFA, BECN1, PPM1A, PRKG1, RAB5A, RAB1B, CHEK1, STAT5B, RECK, MAGEA2, ZEB2, TYMS, FAS, TP53INP1, EIF4E, NRAS, TACC1, SUFU, RRAS2, DYRK2, ESRRA, IRF4, FOXO4, CPEB4, BCL11A, CLU, RHOBTB1, TGFBR1, PDE4B, CSF1R, NEDD4L, ADRB1, NOS3, APP, CCDC88A, UGT2B15, LATS2, NCAM1, PEBP1, ERBB3, SNCG, STK4, BMPR2, MITF, CDK16, SYT1, STAT6, NOTCH2, ING5, STK11, FGF2, COL5A2, HOXD8, PTEN, SIX2, PIM1, NR4A2, FGA, MRGPRF, RNF43, CYC1, NFATC3, PAK1, AKT1, SOD1, MDM2, TBK1, ATG16L1, NR0B1, MYLIP, RBL1, HSPA4, GAS1, IGFBP3, SGPL1, ARHGEF2, ATM, CDH2, JARID2, DAXX, IL6, ATG5, CD24, PLAUR, HMGB1

Column: mmc5.xlsx-TotalGO-Unnamed_188
Caption: Multimedia component 5
Genes (322): SPHK1, FOXM1, ABCA1, HNRNPK, RUNX3, RB1, LOXL2, IRS2, TGFBR2, VAV3, S100A9, SDC4, CD40, BECN1, EIF2S1, TLR4, ILK, MEF2D, MEOX2, CLOCK, SRGAP2, MYBL1, ADCY6, GJA1, GADD45A, CEBPB, DAPK1, SMARCA4, FOSL1, PLAG1, UCP2, ADRB1, NEDD4L, WNT3A, FASTK, PRKCZ, PIK3CA, LHCGR, BMP1, PKP4, SATB1, ROCK1, NEO1, KLF15, PRDM1, CDKN2A, ATAD2, ARID1A, FOXQ1, CISH, LAMC2, P4HB, SRC, PLK1, BMPR2, PDCD4, MAGEA3, CCNL1, IMPDH1, WEE1, INPP5D, MMP9, FGA, ACSL1, IKBKB, EGLN1, ING1, NR1I2, PIK3R3, JAK3, RAB5A, CNR1, SMAD2, SERPINB5, KIDINS220, EZH2, N4BP1, KCNH2, EGF, AR, PRPS1, CCDC88A, CCND2, RBBP4, ZFYVE9, ATP5F1B, ITCH, HK2, NFKBIB, LAMP1, FBXW7, NDST1, MAPK8, HSPA8, CDK19, CPEB1, SNAI3, MBNL3, ATG4A, TP53, GATA6, FASLG, PER1, EIF4A1, PPM1D, PROP1, APOA5, PCK1, PIM3, CBLB, TYMS, UBE2N, STAT5A, ST3GAL1, MTOR, FZD7, ARF4, DYRK2, SPRY1, XRCC5, BCL2L10, NRP2, TTF1, FOXG1, CBX4, LEFTY2, YWHAG, SGPL1, HOXB3, CDK1, S100B, CEMIP, SOCS2, TAF10, MET, ZFP42, NF1, TP73, RELA, ZNRF3, STK11, DUSP2, ABL2, FCGR2B, SLC6A3, CDX2, ETS1, KLF4, SSRP1, MALT1, TGIF2, POSTN, ZNF513, STC2, AKT1, RPS6KA4, ACVR1, CD24, ASF1B, PHLPP1, E2F1, DUSP10, SLC33A1, KDM5B, ATG5, INSIG1, PRDX3, TNFRSF12A, NKX3-1, UBE2I, ARHGEF2, FGFR2, BNIP3, AIP, PRMT5, SMAD4, TET2, SRCIN1, CDC25A, SPRED1, PRKCD, CTBP1, TGFBR1, ADAMTS9, EED, IL25, TNIP2, PAX6, SP1, MMP16, BID, TRIM71, PAX8, JAK2, SERPINB9, PIK3CD, FMR1, BUB1, NR2E1, NR4A3, EFEMP2, HDAC1, CCNT2, BMPR1B, AKT2, ACVR1B, CCNA1, FOXO3, ENG, PTCH1, PTEN, PIK3R1, HMGA2, FEN1, NTRK2, S1PR1, ABL1, UBE2A, SKI, FOXO4, LRP6, APP, BTRC, IRAK1, MEN1, ETV1, VIM, RAB24, IL12A, CLU, TRADD, POU2F1, CLTC, CPT1A, NPC1, PEA15, TRIM24, LDLR, POLD1, KIT, TAF5L, NOD2, RAD21, MYO10, IGF2BP2, EEF2K, HAS2, PIK3CB, CCNE2, NPAT, ALK, CCN2, PKN2, UBQLN1, SOX2, CYLD, RERE, IL11, ZAP70, BMPR1A, BASP1, MAP2K1, CRTC1, IGF2BP3, PTK2B, NAA10, HSPA1B, WNT7A, SOCS3, VEGFC, DKK1, MTA2, FOXP3, KLF11, TF, HMGB1, PADI2, SREBF1, PPARA, CCL20, PRKD1, TNF, E2F3, STAT6, UGT2B15, LIMK1, TRAF4, SAMHD1, PXDN, WASF3, CTNNB1, SAPCD2, STK40, WNT1, CCNB1, SNX6, RAB1A, ERBB4, FGF7, TBC1D2, DICER1, NASP, RPTOR, JUNB, LEFTY1, HIPK1, NOB1, RAD52, NOTCH1, DAXX, EGFR, CAV1, PAPPA, HTR2C, RAD50, FGF8, GPD1, CYC1, TAF9B, NCAN, TCF7, CXCL12

Column: mmc5.xlsx-TotalGO-Unnamed_189
Caption: Multimedia component 5
Genes (314): CDK16, VHL, TCF7L1, IL6R, PLAU, ERCC8, NR4A2, BCL6, SP1, FOS, BMP6, KPNA4, CREB1, POLR1H, NCOR2, FLI1, PAK1, FOXN3, PPIB, NEFL, STK4, FZD5, TRIM11, CDKN2A, IRF7, HNRNPD, MAGI2, BCL2L11, KAT2B, STAT6, HDAC2, IL25, IL32, IL1B, PBX1, XIAP, SMAD4, AMFR, SETDB1, MCM2, DUSP2, ITGB1, ANXA1, ATF4, UBA7, PDGFRA, SIRT7, TRAF4, TLR4, HDAC4, ESR1, NOTCH1, DDIT4, CTCF, GDNF, ARHGEF19, MYBL1, MT-CO2, ZIC3, SAMHD1, RXRA, AURKB, DNM1L, CAMK2D, ARID1A, VIM, SOCS2, HIF3A, TRAF7, PCBP1, PRDM1, MEF2C, FZD3, MEOX2, FURIN, FGF7, PAK4, MAPK9, HSPA8, ACTR2, TIAM1, PRDX1, SPP1, DDR1, ALK, BAX, ABCC2, SPRY2, NLRC5, HDAC6, ABL1, TRAF6, WNK1, MMP9, JUND, HNRNPA1, PXDN, SNAI2, E2F1, IRAK1, IMPDH2, FMR1, MSMO1, SIRPA, SETD2, TTK, CSF1R, SIRT6, LRP6, SIX2, ZNRF3, SPRED2, MMP3, PEA15, PDGFB, MYADM, CCNA1, COTL1, BUB1, ABCA1, PIK3CB, S100B, RAD50, BRMS1, TGFBR2, TOPORS, SUZ12, NKX3-1, SREBF1, FOXC1, VEGFA, PKP4, RASGRP1, NR4A3, FOXO3, CEBPB, ENG, NPC1, KCNN4, NTRK3, PKNOX1, TP53, JUN, PRDX3, TLE4, TNK2, SYK, HRAS, GPS1, JUNB, DKK1, LOXL2, CXCL10, ILK, PAK2, RAB1B, PODXL, INHBB, PDCD4, HDAC1, ZNF513, DR1, PRKACB, ARNT, TRIM32, IQGAP1, ERBB4, MBD2, SRCIN1, GCFC2, ATM, RPS6KA4, ADCY6, ADCY9, SPIN1, CLU, SOX2, ECM1, MAP3K5, CYLD, PIK3R1, KCNH2, TERT, TNIP2, IGF1R, MAP3K8, IL10, REL, BMPR2, FOXP1, NR5A2, DUSP10, CHRM1, DLC1, LIMK1, HMGB1, COL3A1, CCN1, MUC1, PCK1, RHEB, FZD6, METTL3, FAF1, NFIA, NFATC2IP, CLOCK, PPM1A, HMGB2, NRAS, PIM1, TERF1, PPP1CC, MEF2A, ARID4B, NOTCH3, MALT1, PTPN11, TGFB2, DOCK1, PADI2, JAK2, WNT7A, MICA, NPAT, DAPK3, AIP, SUFU, PDGFRB, CCNA2, HMGCR, ETS1, AGO4, DNAJA4, CCNT2, RUNX1, NR2E1, CA2, IGFBP3, RBL2, TBXT, ZFP36, DLL1, CDC7, POU2F1, BIRC5, SNX6, E2F6, ACVR1B, LAMC1, LIN7C, PLAUR, TBC1D14, LCOR, MEIS1, KLF11, MYB, ID1, TCF3, DEFB1, XRCC5, GRB2, FOXE1, AR, SRSF1, PLXNB1, BMPR1A, HTR1B, MRE11, TGFBR1, HIPK3, ADAM9, YY1, PROS1, PDCD10, SRC, CD40, WNT4, BCL11A, PRKCD, BTG1, NFATC3, SLC11A2, GNAI1, SKI, REST, NBN, LATS2, RPTOR, ERBB2, NDRG2, RPS7, MAP3K7, TRIM24, BID, COPS6, ASF1B, IMPA1, FBN1, CDC27, BMP2, DOCK3, ALOX5, HNF4A, ADAR, CCL5, MORC3, ERN1, CDH2, LEF1, EZH2, SYT1, IKBKB, MET

Column: mmc5.xlsx-TotalGO-Unnamed_190
Caption: Multimedia component 5
Genes (319): PIK3CD, TNIP2, STAT3, OXTR, INSIG1, KLK10, NF1, DAPK3, DTL, ASZ1, IGF2BP1, GREM1, TFF1, MEN1, IRS2, ACSL1, ZBTB4, PRKD1, SAMHD1, NRAS, STK40, FOXG1, NOTCH3, TGFBR1, TRIM68, REL, ERCC2, SREBF1, XPA, GPD1L, HIVEP2, FLOT1, E2F1, RBL2, TCF21, FRZB, IKBKB, CLDN1, BTG2, ANXA1, PATZ1, TWF1, FGFR1, KRAS, GRB2, IL18, LGALS9, CAPRIN1, RCOR1, MMP16, ARID4B, RAX, ITGA5, KBTBD2, MET, ARID1A, ERBB2, NOS3, CAMK2G, NFATC3, ANG, TDG, FOXM1, SKP2, ULBP2, CDK6, NCSTN, CKAP5, SLC2A4, MAP3K14, UBE2N, PPARG, ROBO1, BAX, DRD1, DLL1, AKT1, AGO1, FOXP3, EIF2S3, YY1, RAN, APP, BCL6, CDK19, MTHFR, SMAD7, EED, HAS2, IRAK1, FGFR3, PROX1, BMP2, CADM1, MXD1, JUN, RAC1, WASF3, VAV3, GRM4, STAT5B, KLF4, TGFB2, GNAI3, TAB2, FURIN, PRKCZ, DUSP10, RAB27A, CCR6, HDAC9, RTN4, EXOSC2, PRKG1, ZNF513, KIT, E2F3, CDH5, ESR1, CD151, LEFTY2, CDC25A, MCL1, TRAPPC2, RUNX1, IL6R, JUND, SRCIN1, EYA1, CCNA2, GCFC2, TGFBR2, TSPAN14, MUC1, PTPN1, MASTL, PRKAA1, ATG7, KDM3A, PIK3CG, CERS2, FOXP1, SAP30L, GATA6, RHOA, IQGAP1, PRPS1, NPAT, HNRNPU, FGFR2, EGF, TP53BP2, CENPF, NLRC5, PCNA, VCAN, EZH2, IMPDH2, COL5A2, FOSL1, TCF3, TNKS2, CCNB1, CXCL12, CLCN3, SYK, MSMO1, PMEPA1, YAP1, LCOR, PPP2R1B, SPRED1, CD274, BMAL1, SOX7, IDH1, VLDLR, MAP3K7, POLD1, SOD1, STAT5A, EP300, FZD7, SIRT7, HSPA8, CYBB, DERL1, TNFRSF10B, TRADD, GCSAM, RHOC, MAPK3, AKT3, MYC, HNRNPD, HLA-G, IGF1R, CXCL8, MPL, CYLD, SLC2A1, PRKCB, LAMTOR5, NR1H3, CASP3, FOS, TGFA, PRMT5, HIF1A, TAB3, CHUK, ALCAM, BCL2L11, PRKACB, SDC4, AKT2, CREB1, CAMK2D, PALD1, CXCL10, ATM, DKK1, PPP1CC, XRCC2, TNFRSF12A, CDKN2B, POLR1H, NEFL, PER1, HIPK3, SERPINB5, CBX4, CAB39, POR, CCNE1, PAK1, HTR2C, HIF1AN, TERT, PBX2, STK4, KLB, IARS1, TFEB, BCL2, BRMS1, NKD1, ANXA2, NFYC, RECK, BTG1, PAK2, NR4A3, IL10, RPTOR, SPDEF, LEFTY1, FGG, BMP1, TLR4, MRE11, TRAF6, PIM1, SSRP1, CEBPB, CYP19A1, JAK1, INPP5J, ATR, HMGA2, MTA2, MAD2L1, SPRY2, DICER1, ZNF83, CCNE2, NFKBIB, YWHAG, POMC, MTOR, ADRB1, PDCD4, CEMIP, ENG, PLK1, GJA1, TAP1, PGR, CROT, CAPN6, NFIA, HNF4A, CAV1, ABL1, IRS1, PTK2B, CDK1, EIF3J, ITGB3, CBL, TACC1, TIAM1, TRAF7, APAF1, ING5, MEF2C, ABL2, STAT6, TP73, CSF1, CCND2, MAP3K5, NFIB, NSD3, ALK, PIM3, FGF8, IFITM5, WT1

Column: mmc5.xlsx-TotalGO-Unnamed_191
Caption: Multimedia component 5
Genes (326): ANXA1, ABCC2, PIK3CG, ALCAM, ITGB3, PRDX3, SLC2A1, AR, CRKL, SET, AMOT, CDK2, CASR, SYNCRIP, AGO4, STMN1, LPL, MECOM, ATM, COPS6, TNF, SULT1A1, MDM4, IARS1, MAPK3, IKBKB, KDR, COX18, GCM1, RASA1, NOTCH1, ACTR2, APC, PLS1, NOTCH2, NOX4, FOXN3, MAFB, STK4, PRKD1, PRKCZ, TCF12, PIK3CD, SKI, LOXL2, DNM1L, VIM, PTGS2, AKT2, SOCS4, HIF3A, SNX19, CSF1, SMAD2, HIF1A, AQP4, STAT5B, PSAP, JARID2, SGPL1, PLAG1, PIK3R3, BMPR2, NTF3, ARID2, XRCC2, CHUK, TNFSF11, HAS2, IL13, ASF1B, IL18, MSC, FOXO4, PTPRF, COMMD1, ESR2, IGF1, SERPINI1, EIF4G1, PDGFB, GLUL, TRAF7, FKBP1B, SH2B1, CSF1R, ADCY9, DGUOK, AXL, SMAD5, GAS1, IFNAR1, TERF1, PER1, UBE2C, GNA13, XIAP, SYK, SPRY2, NAV3, RRAS2, LIN28A, CXCL8, DUSP2, CAV1, CDKN1A, POLR1H, ATG5, PRPS1, HTR1B, BIRC5, PPM1D, WNT1, NCOR1, APP, BDNF, WNT7A, AIP, MAPK9, ACVR1, FUT8, CPEB4, MAPK7, FASLG, KIT, HRAS, MMP1, MGMT, RERE, MTA2, HIF1AN, GDNF, SUFU, CSNK1A1, LRRFIP1, DAXX, S100B, NFIA, ING5, NR0B1, SEC24D, MYO1D, CLU, ELF4, MAP3K10, ITCH, GPC3, SMAD4, EIF2S3, RNF2, VEGFA, GNAI2, FGFR2, PCNA, DVL1, TP53INP1, GATA3, ALPK2, FGF2, FOXE1, NR1H3, TGFB2, ZFP42, TGFBR1, SRC, DAB2, NODAL, VMP1, PADI2, JUN, SMARCA4, PMEPA1, FGF8, PRKCE, PIK3R1, IRF4, MSH3, PTPN1, MCL1, MAP4K4, PROX1, IRF2, USP14, MAP3K12, HLA-G, YBX1, STIM1, SOX2, COL3A1, IL17A, HK2, BMP6, TRIM71, MAPK8, NID1, POU2F1, CCNE1, NRF1, ARF4, RAPGEF2, CLDN1, SDC4, CPEB3, PDCD10, CDKN2B, RASGRP1, SRF, CIT, LIMK1, RCOR1, PRKCH, BTK, NR1H4, PROS1, IRAK1, RNF43, NTRK2, NRAS, MITF, DAPK2, IRF9, KRAS, SCAI, PEBP1, ARFIP1, EPHA2, PPP1R10, MXI1, DUSP10, LEFTY1, NCOA1, REV1, PLAU, DRD1, JAK1, FGFR3, MALT1, PSMD9, CD44, TP73, SMAD7, HDAC1, TCF7, PDGFA, SELE, GRB2, TAF10, SLC16A1, HDGF, TBK1, MEF2D, NFATC3, CREB1, STAT6, GATA6, BMPR1A, NR2E1, DAPK3, ANXA2, RELA, IL6, EMP3, PDIA3, RPTOR, DYRK2, TNFRSF10B, SEMA4D, MMP14, E2F5, UBE2I, GADD45A, PTK2B, RASSF2, ERBB2, TNIP2, PRMT5, FGB, VHL, ITGB1, JAK2, ADCY6, CDKN2C, WNT3A, GDF5, CTBP1, CDC27, TP53, KRCC1, INTS6, PAK1, PKD1, POU4F2, RPS6KA4, FOSL1, MEN1, MEIS1, NFKBIB, SFPQ, VEGFC, TAF9B, CLCN3, GPS1, FGG, AMFR, ARID3A, EEF2K, IQGAP1, MYO10, FSTL1, HPGD, GCFC2, REL, LDLR, HSPA1B, TRAF6, BCL2, SFRP2, TTK, PRKAA1, IL17RB, ID1, TCF3, PRDX6, PIM1, BTG2, CDH2

Column: mmc5.xlsx-TotalGO-Unnamed_192
Caption: Multimedia component 5
Genes (314): WT1, ABL1, STK11, PIK3C2A, PIK3CB, MTDH, CALCR, SYK, PIK3R3, DICER1, ACVR1, HDAC4, HSPG2, CXCR2, ATR, BMP7, HNRNPD, MAP2K7, PRKCD, TTK, CDKN1A, GPD1, CCN1, RPS6KA4, SKI, PTEN, PIKFYVE, PRKCE, TDG, PIK3CA, STAT6, GFRA3, CYBB, SMARCA4, BIRC5, BACE1, ZIC3, MALT1, ATG4C, SIVA1, SLC7A5, IGF2BP3, RUNX1, ETS1, RASSF1, MXI1, NOTCH1, NBN, CD40, DNMT3A, ING5, FOXP1, CD24, IRAK1, HIF1A, STK4, IL6, MITF, EMP3, KCNH2, MAPK7, SETD2, MMP14, NR1I2, SPP1, ABL2, PTGS2, TRAF6, SLC26A3, FGB, EGFR, TBXT, PRKCB, TCF21, MAGI2, REST, PROX1, CCN2, TLR4, MAP3K10, PKD1, FOXF2, FGG, CACNB2, LIMK1, UHRF1, KLF11, NR4A3, MAP3K9, SH2B1, CDH2, UBE2N, PKNOX1, PRKAA1, RNASEL, PTPRF, HIPK1, PAX8, TIMP2, TAF10, MDM4, CXCL5, IMPDH2, NOTCH2, NRP2, FGF8, CDX2, FGFR3, NFYC, TCF12, ANXA2, FOXE1, ILF2, EPAS1, SRC, TERT, PAPPA, ITGA5, MAP4K4, WNT4, NPC1, MXD1, ERBB3, FZD7, RHOB, LRP6, TLR7, ILK, MAP3K12, RORA, SATB1, KLF13, LEF1, PDLIM5, SNCA, PCNA, TMEM64, RND3, CARM1, FOXO3, TP73, PDGFB, NTRK3, RAB14, MMP1, FGFR2, ATM, GSK3B, GNAI3, STC2, NTRK2, MYCN, PTK2B, EIF4E, RAD50, HNRNPU, PIAS3, KIDINS220, LRRFIP1, COPS8, BAX, JAK2, SMAD5, MYADM, MAP3K1, GATA3, REG4, SPRED2, ACLY, NR2E1, SSRP1, PSME3, CDK3, IRF5, PAM, RBFOX2, RASGRP1, AGTR1, ELF5, SMAD1, SOX2, SPHK1, ANK3, APAF1, JUN, CDK4, NOD2, PIM1, PDCD4, FOXO4, CCNT1, FAF1, LDLR, SMAD2, IL12RB2, BRCA2, GJA1, MEF2C, CTBP1, SREBF1, SPRY2, AR, DDR1, MT1M, SRCIN1, MAPK3, ACTR2, EEF2K, CEMIP, AGO4, ARPC5, BCL11A, PRKACB, TGFB2, DNM1L, GATM, ATG16L1, RUNX2, EIF2S1, CDKN2C, VIM, SIRT6, NR0B1, PTGER4, CTNNB1, TFAP2A, TSPAN1, DYRK2, GDF5, BMPR2, CBLB, TIA1, PDE4B, MAP3K8, YAP1, TYMS, FLOT2, TERF1, APP, PTHLH, ULK1, ACKR3, RECK, HIPK3, SMC1A, EZH2, PRKCZ, CBX4, MEN1, SMAD4, HMGA1, CXCL2, EIF4A1, CLOCK, PCBP2, ISCU, HMGA2, ACVR1B, MICA, MTA2, SOX7, NOTCH3, ATF3, MMP16, FASLG, RXRA, TIAM1, SOD1, AKT1, GPNMB, RASAL2, WNT3A, CASP8, VEGFA, MTHFR, YWHAG, AIP, SPRED1, STK40, MAP3K7, MYB, TRAF3, BCL10, TNFSF12, METTL3, PRMT5, TRIM24, WNT7A, DNMT3B, FMR1, FXN, RRAS2, COL4A1, KLF4, SETDB1, CCNL1, MET, IRS1, ERBB4, TNF, NKD1, SGPL1, TNFRSF11A, TNFSF11, COL5A1, IRF2, GLUL, GATA6, KSR1, TET2, GRB2, HUWE1, KDM2B, EDN1

Column: mmc5.xlsx-TotalGO-Unnamed_193
Caption: Multimedia component 5
Genes (326): DET1, CDX2, TGFBR1, IL1B, FASLG, ATG7, SLC2A1, CHD9, BTG2, TERF1, WNT1, FGF2, ARID3A, PHF14, BCL2L11, SAP30L, ERBIN, S1PR1, RTN4, MTA2, APOA5, ADCY9, RFX6, MAPK7, FOXM1, SRSF1, KCNH2, TAGLN2, TAP1, TRPS1, BASP1, RUNX1, ESR2, MYD88, TNK2, MALT1, CCR1, ITCH, SELE, WNT4, PRPS1, ZNF217, EMP3, WT1, SIRT6, RARB, STK11, SH3GL2, CLOCK, MMP9, CXCR4, BBC3, ZNRF3, SOX7, EFNA3, SLC11A2, TCF7, SOX5, RORA, IRS2, SRC, TFRC, HK2, BIRC5, VAV3, FOXO3, ADAM9, FGF8, TP73, FGA, AIFM3, PTPN1, RAPGEF2, APP, CASP3, ELF5, CCND3, CDK6, CYP19A1, ACVR1B, PHLPP1, RUNX3, PRKAA1, TIAM1, TRAK1, ACLY, CCNL1, CCN2, STK40, KDM5B, EZH2, MAP3K8, COMMD1, PALS1, THRB, NCSTN, CAPRIN1, SMC1A, BMPR2, TAB2, POLE3, SPRY2, TNIP2, ANG, CCL5, SLC6A3, MTOR, JUN, TP53, PPP2R5E, RAB5B, IL12RB2, TLR4, NPAT, HDAC8, TDG, MDM2, MYC, AURKB, CRTC1, COPS5, ABL2, CTCF, WNT7A, RORC, EGFR, AXIN2, KAT2B, SERPINI1, ABL1, MTPN, NODAL, LRRFIP1, KIDINS220, AR, CLDN10, FOS, NUMB, PRKACB, TRAF3, TBK1, SLC1A1, BTRC, ELF4, SNCA, LEF1, DAPK3, TJP1, EYA1, EP300, RUNX2, AGPAT2, PRDX1, SPP1, BMP6, KCNN4, PDGFA, HOXA1, XRCC5, SLC1A2, PDCD4, IGFBP3, ARPC5, TERT, RAB14, AKT1, BMP2, TRIM68, CSNK1A1, DNMT1, SOX2, FOXP1, AXL, BAX, SPHK1, TNFAIP3, MEF2C, TRAF7, RB1, ZBTB4, SLC16A1, SOCS2, PPARG, EGF, SP7, BGLAP, PPIB, COPS8, POR, PRKDC, RHOA, FOXG1, FZD6, DVL1, PCNA, YWHAZ, SLC7A6, SOD2, CYBB, CXCL8, TGM2, GPS1, EIF2S1, CCDC88A, RASSF2, MUC1, MYADM, TWF1, PTK2B, NLN, PSAP, KLF15, ATF6, PGR, POU4F2, PSMD9, EI24, BAMBI, SPAG9, MYL9, STMN1, ABCC1, DYRK1A, RHEB, PAX6, PRDM1, PKNOX1, LGALS9, CHUK, HDAC6, PPIC, WWC1, SYNCRIP, ZNF254, ARL6IP5, HOXD8, RAB10, NTRK2, ENG, ANXA1, SOD1, SYK, PAM, PRKAR1A, MAGI2, GSK3B, GATA3, PTK2, BDNF, FAF1, RAD50, DKK1, RAB5A, HOXA10, DOCK3, LDLR, BACE1, FADD, STAT3, ERN1, FZD7, EPAS1, HSPG2, PTEN, GADD45A, CTNNB1, HNRNPK, FOSL1, PCDH9, PDGFRA, CDK1, MASTL, GDF5, FOXO1, BID, BNIP3L, LEFTY1, HMGA1, IRF7, TACSTD2, STOML2, PIK3R1, EDN1, GAS1, GLI3, CDK3, PODXL, NOTCH1, ITGA5, IFNGR1, SEMA4D, STAT5B, PIM1, MAP2K1, TICAM2, BMPR1B, NR1H4, EEF2K, POU5F1, NPC1, UCP2, GATA6, IL18, COL5A2, ACTR2, PCK1, HNRNPA1, DAB2, OXTR, PRKCB, IRAK1, ARID1A, ACKR3, MAP2K3, G6PC1, ERBB2, PRKCD, SMARCA4, ARNT, PRKG1, ATR, MBD2, USP14, TOPORS, ETS1, OSTF1
